Paper: PMC10578606
Source: Rummagene, which extracts columns of genes from supplementary tables. Genes are given as human symbols even where the study used another organism, and not in the table's order.

Column: pgen.1010990.s011.xlsx-Sheet1-Unnamed_5
Caption: the sets of differentially expressed genes for each mutant line (mutant versus wildtype sisters; **S1 Table**)  Significantly differentially expressed transcripts in the mesonephros/gonad of each of three comparisons between wildtype males and females (MF1, MF2, MF3) and each of three comparisons between a knockout line and wildtype siblings (dm-w, scan-w, ccdc69-w).Analysis of differential expression were performed for two quantification method (Kallisto, STAR) and two analysis method (EdgeR, DeSeq2) for a total of four pipelines, the results of which are all listed. The log2 fold change (logFC) and false detection rate P-value is indicated for each significantly differentially expressed gene (FDR). For all comparisons, wildtype female expression is the reference and thus the denominator of the log2FC. For some analyses, significant FDR corrected P-values are listed as NA because the mean normalized counts were lower than the default threshold. When identified, the gene acronym of the putative human ortholog is listed (Human).(XLSX)  Click here for additional data file
Genes (448): ABCC3 ABHD6 ABRACL ACOT12 ACSS1 ACTA2 ACVR1B ADAM23 ADCY2 AGR2 AGTR1 AKNA AKR1C1 AKR1D1 ALAS2 ALKAL2 ANGPTL2 ANKRD1 ANO1 ANO2 APBA3 APCS APOLD1 AQP9 ARHGEF37 ARHGEF4 ATP11A ATP12A ATP13A4 ATP4A ATRIP BBS1 BIRC2 BLTP3B BMAL2 BTBD18 C11orf96 C1QTNF7 C1orf50 C21orf58 C3AR1 C5orf63 C6 CA10 CA14 CA6 CALB1 CAMKV CASQ1 CBARP CCP110 CD248 CDPF1 CDR2L CEL CHGA CHIA CHRAC1 CHST5 CIDEC CIPC CLCN2 CLDN23 CLDN3 CMBL CMKLR1 CNKSR2 CNN1 CNR1 COL21A1 COL9A2 CORIN COX5B CPB1 CPB2 CRACR2A CRB2 CREB3L4 CRHBP CRISP3 CRISPLD2 CRYAB CRYBB1 CTH CTNNA2 CTSS CXCR2 CYB5R3 CYP1A1 CYP21A2 CYP26B1 CYP2C18 CYP2C8 CYP2D7 CYP2W1 CYP46A1 DAPP1 DBH DDX25 DENND2C DMRT1 DNMBP DPM3 DPYSL2 DSEL DTX1 DYNLRB2 EDNRB EEF1B2 EEF2K ENPP6 ENSA EPDR1 EPHB4 EPOR EPPK1 EYA3 F10 F12 F13A1 F2RL1 FABP1 FADS1 FADS2 FAIM2 FAM20C FBLN2 FBN2 FBXL16 FBXL17 FBXL7 FCN1 FCN2 FHIP1B FHOD3 FKBP11 FLNB FNBP1L FRRS1 FTH1 FUT2 GAB2 GABRB3 GAL3ST1 GALR2 GBX2 GDPD2 GDPD5 GGT5 GGT7 GLRB GMNC GNG7 GPR151 GPR18 GPR85 GRAP GRIK3 GRIP2 GRXCR2 GSC2 H1-4 H2AC12 H2AX H4C11 HAPLN1 HBA2 HBB HBG1 HBG2 HBQ1 HBZ HES5 HGF HLA-DRB1 HOMER3 HPCAL4 HSD3B7 HTR7 ICA1 IGFBPL1 INO80C INS INTS13 IQCH IRF6 IRS2 ISYNA1 ITLN2 JMJD6 JUND KCNC4 KCNH7 KCNK3 KCNQ4 KCTD15 KCTD18 KDM4C KIT KLHL24 KLK14 KRT1 KRT24 KRT8 L1CAM LAMA3 LAMC2 LARS2 LIM2 LMX1A LRIF1 LRSAM1 LUM MAL2 MANEAL MAOA MAP2 MAP2K7 MAP3K13 MASP2 MBOAT4 MC3R MCHR2 MEAF6 MED18 MED21 MEP1A MFAP4 MGAT3 MIA2 MICOS10 MIEN1 MINDY1 MMGT1 MMP11 MMP17 MMP19 MMP21 MMP28 MMP8 MMP9 MPDZ MPZ MUC5AC MUC5B MYL3 MYO18B MYOCD MYPN NAGK NAT9 NDE1 NDRG4 NDUFB1 NGEF NIPAL1 NLGN1 NME4 NR2F6 NRBF2 NT5C2 NTM NTN4 NUDT6 OAZ2 OCM OS9 OTOA PACSIN3 PALM PAPPA2 PC PCLAF PCNA PDCD4 PDE11A PDE2A PDE4DIP PDE8B PGK1 PGLS PHLDA2 PLCG1 PLEKHA2 PLEKHG3 PLEKHJ1 PLEKHM3 PNMA6E PODXL2 POLR2I POMC PPFIA1 PPFIA2 PPL PPP1R1A PPP1R9B PRCP PRKAA1 PRLHR PROKR2 PRSS12 PSD4 PSMB2 PSMB6 PSPH PTCHD1 PTGES PTRH2 PZP QDPR RAB24 RAB37 RAB7B RAD51D RAPGEF3 RAPGEF5 RASSF3 RASSF8 RBM12 RBM39 RBM4B RCN2 RDH16 REN RERG RETREG2 RFX3 RGN RGR RGS16 RGS6 RHOBTB2 RNF185 RNF213 ROMO1 RORB RPL10 RPL15 RPLP2 RPS15 RPS2 RUNX2 RYR1 S100A1 SALL2 SCEL SCNN1G SDCBP SDR9C7 SDS SDSL SEC16B SEM1 SEMA4D SERPINA1 SERPINA7 SERPINE2 SETD1A SFXN2 SGK1 SGPP2 SGTA SH3BGRL2 SH3BP2 SI SKIC3 SLC13A3 SLC15A5 SLC16A2 SLC18A1 SLC1A1 SLC1A3 SLC25A46 SLC26A4 SLC30A1 SLC32A1 SLC35F5 SLC35G2 SLC3A1 SLC4A1 SLC67A1 SLCO2B1 SLN SNCA SNRPB SNRPE SNU13 SPIC SPIRE1 SPMAP1 SSR3 SSR4 SST ST6GALNAC2 STAT2 STC1 STMN1 STMND1 STX11 SUCO SULT1C2 SULT2A1 SUSD4 SYBU SYP TEK TEX2 THBS4 THOP1 THRSP TIMM10B TIPE3 TM7SF3 TMEM147 TMEM250 TMEM26 TMEM59L TMEM63A TMT1A TNN TNPO3 TRABD2A TRIM65 TSPAN7 TYR UBXN7 UCP3 UFC1 UGP2 UPRT UQCRH USP43 UVSSA VAMP7 VIPR1 WDR35 WSB1 XPO4 XPO5 XRCC1 ZBTB17 ZFAND4 ZIC4 ZNF25 ZNF668 ZNF84 ZPLD1 ZSCAN2
